Paper: PMC9360033
Gene lists read by software from the paper's tables and supplementary files (Rummagene). Names were converted to human gene symbols, whatever the organism studied; row order is not kept.

Column: 41467_2022_32103_MOESM5_ESM.csv--Unnamed_3
Caption: Study participants included **2**  Supplementary Data 2
Genes (857): ZNF423, FOLR1, SLC6A1, FNDC7, SLC19A3, MLLT1, TET2, DCUN1D4, FBLN2, RARB, DHRS12, CLDN11, IDH2, PPP2R5B, SRPK2, CYRIB, MECOM, DNMT1, TMEM214, DNMT3A, NRAS, NAV2, HSPBAP1, RAPH1, DEFB127, NEBL, TNFRSF10A, ARHGEF26, EIF2B5, LSAMP, PTEN, FGF14, SLCO1B3, HNF4A, SLC29A1, SUCLG2, RAD21, KRAS, CFAP20DC, ASTN2, MBD2, CD5, PACS1, TENM2, PCSK5, MRLN, PLCB4, PLD1, IL1RAPL1, CCAR1, PIK3CA, RCBTB2, FERMT1, SYNJ2, IL6, ATXN10, TMED3, SNX2, HPF1, PKHD1L1, LRP1B, UGT1A9, FRMD3, BRWD1, ZNF621, KCTD18, EPS15, ACVR2B, WDFY2, ADGRG4, TSNARE1, EPHA6, UPK2, SLC10A2, NFATC2, SF3B1, ARHGAP15, KCNJ6, PDE1A, MEX3C, IQCJ-SCHIP1, MGMT, ETS1, SYNE1, PCBD2, PTPN11, ELFN2, NEDD4, ACSL1, ZBTB38, FOXN3, NRIP1, RELN, PRPF8, F13A1, TYMS, CLYBL, TAFA2, TTC6, MYO16, TMEM63A, TLR10, EYA2, SYNDIG1, ZNF714, SH2B3, CEBPA, CDH13, SLC27A6, STK40, CMSS1, MED13L, IFT80, MGAT5, FGF12, SLC6A20, COL4A2, GRM7, TP53I11, SRRM4, ROBO1, HPSE2, MYB, GNAS, PRPF40B, ORC6, ERBB4, GPM6A, CDH23, NPAS2, TKTL1, ARHGEF3, DTX2, C11orf16, ASAP1, DNAJC11, FGF9, XRCC3, PSD3, PASD1, MAPKAP1, SHPK, MYO3B, PHF8, SCEL, EZH2, GZF1, DISP1, SIAH3, P2RY14, MAP3K7CL, DOC2B, EMC8, FRYL, PTS, MBOAT2, NTN1, CADPS, IQSEC3, PFKP, OXR1, MRPS22, YEATS2, CDH9, CUL2, AIG1, AUTS2, SHTN1, UCK1, GNA14, COLGALT2, FXR1, BANF2, SLC26A7, MMP13, ADGRD1, ABI3BP, EXOC4, ARRB1, GRIK4, GLI3, XPO4, SYNPR, GLB1L2, IL1RAPL2, PRCC, L3MBTL4, FBXO24, EP300, CNTN5, PHACTR1, ADAMTS6, KDM6A, UGT1A10, BCR, CACNA1E, KMT2A, C12orf42, SLC44A5, OTOR, DCK, SPP1, CENPP, ANO10, CLSTN2, ITGB1, KMT2D, JARID2, ITGA9, HSPA13, KMT2C, SULT2B1, YPEL1, GAS2, ENOX1, ARHGAP31, MDGA2, TRIM22, FAAH2, NALF1, RPRD1B, CPD, NPM1, CHST9, TMEM63C, SYN2, MYO15A, MORC1, UTP23, TMEM108, ANO3, FADS2, TMPRSS4, MPL, RECQL5, BRINP3, LRRC53, CMTM8, PEDS1-UBE2V1, ESRRG, SETBP1, PIGZ, CTNNB1, ACSL6, GRM5, CSMD3, PTPRK, ATR, B3GLCT, KCNAB1, CD86, KIF16B, ROCK1, GATA1, SIRPG, TP53, UBXN7, IQSEC1, SOD2, VCAN, UBOX5, UCK2, GRAMD1B, ABCG2, KCNJ5, FRMD4B, PIEZO1, TBCK, CERKL, CBL, SOS1, BDH2, EFCAB5, GPX1, ROBO2, FBLN1, FOXP1, ATRX, TBX1, DEFB116, GALNTL6, ETV7, ASXL2, STARD13, CCDC141, MYO18B, TSPAN9, PSMD14, SPON1, DYNC2H1, CDH8, CNTN2, FILIP1L, LILRB1, SH3BP5, FLT1, CREBZF, ZRSR2, GPC5, EPHB1, LARGE1, SLCO3A1, DHTKD1, KIAA1614, CUX1, JAKMIP1, RNF217, CUL1, OR4X1, SPATA6, ELMOD1, TMPRSS15, ISLR2, PML, INSC, ARPP21, MAP3K4, CRTAP, CHODL, IFT81, SEMA5A, OR4N2, TUSC3, CBLC, FMC1-LUC7L2, UGT1A7, TEAD1, SMC1A, MGAT4C, DMD, STAG2, GATA2, DCAF7, MFSD2B, BCOR, ERCC1, ZC3H12C, NFE2, ADNP, CNTN6, HBE1, SIRT3, LSM3, SND1, LYSMD2, LHFPL6, ZFP36, ERICH6B, SLC9A9, ERCC2, APPL1, OSBP2, FNDC3B, SMG1, PEDS1, ABCC4, GSTO1, RASAL1, NAAA, TMEM91, FMN2, TAFA5, NEUROD1, NCAM2, PGR, NMT2, ZNF595, TERT, PET117, MANBAL, GUCY1A2, PEAK1, B9D2, RANBP10, TNFRSF11A, LUZP2, NAALADL2, SLC30A10, ASIC2, KDELR3, LPP, CYP2C8, ZNF195, PTPN5, RPP38, PIGU, POU6F2, IGFBP1, NCOA2, BID, ZNF136, STAG1, DCP1A, HRAS, MFSD11, SRGAP3, IRAK1BP1, SSBP3, FNTB, TRIM5, APPBP2, VPS37D, TDRD3, CDKN2A, PLEKHB2, LRIG1, BAZ1A, RGS3, SPATA1, LAMP3, PIK3C3, ASXL1, SKAP1, WT1, HOMER2, PTPRJ, DOCK3, CACNG2, ADAMTS9, DYRK1A, EIF4E3, NLGN1, ATRNL1, ZIK1, MYO10, RARA, VSIR, MICU2, CCDC178, TBC1D4, NHSL2, MACROD1, CRTAM, FIRRM, TGFBR2, DNM3, ASCC3, NF1, TRIM29, KCNJ11, KCNH1, CACNA2D3, MACF1, EED, PPM1L, GULP1, FSHR, NBEA, JAK3, MAGI1, UTS2B, ALG6, FRMD5, MED29, SMIM11, GPC4, ETV6, PCBP3, ZNF385D, SRY, BDP1, CDA, ATM, UBE3B, COL25A1, UGT1A8, ARFGEF1, FAM9A, COPG1, GPC6, NTM, PRKCB, KLF12, PAK5, BRD8, PIBF1, ALCAM, PDS5B, RAD51, ADAM12, SPINK4, NQO1, SNX29, MED12, ACADL, PDGFD, BCL2L14, CDX1, EPSTI1, MTR, OR51E1, P2RY12, TAFA1, NEK10, CHRD, CATSPER3, CSF2RB, OPCML, SRSF2, SYN3, ZNF737, RANBP17, IL17RB, CLDN16, RB1, RAB33A, KCNS3, KLHL1, COL4A5, ST3GAL4, CSF1R, VAC14, SGO1, TRANK1, ADGRV1, NUBPL, MTRF1, TRAK1, SGSM1, TTC17, CTCF, TACR1, CDC25A, TMEM131, SMARCC1, MYH11, DNTTIP1, MICAL2, PCNX1, SLC24A3, PKDCC, MPZL2, IDH1, CBFB, RNF24, PKNOX2, HNRNPK, TRPM3, MSI2, ATP8A2, TRERF1, FREM2, XRCC1, CLTA, PLCXD2, P3H2, VEPH1, MFSD1, SMC3, DLC1, CUL3, ITSN1, DLG2, GFRA2, ANTXR1, MALL, RBSN, SHOC2, VSX1, UBXN8, FERMT2, KIF2A, PHF6, PCNT, C2CD2, TRPC5, AVP, UGT2A3, LRIG3, DSCAM, SMPD3, SELL, LGR4, DISC1, RCN1, GSTA1, TRPV1, SLC1A2, SGCD, WASF2, ZDHHC5, PEX5L, HTR3E, TSPAN18, PTPRT, SUMF1, NOD2, SBF2, HTR3B, TBC1D5, TLCD4, PLCG1, MX1, TBC1D22A, CBX7, ZNF536, UGT1A6, PGK1, TCAIM, RAD18, RIGI, ITGBL1, PIK3CD, COL6A5, TNIK, VPS13C, MTNR1B, RDH10, ITPR1, COL4A1, FAM110B, FMNL3, PPFIA2, TMPRSS7, EEFSEC, PLCB1, WSCD1, AMOTL1, U2AF1, ENOSF1, NELL1, CCSER1, CHURC1-FNTB, AACS, BRAF, TTC21A, OGN, PTPRG, PRSS23, DCDC2, MED12L, IRAK2, FGD6, TBC1D7, DAPL1, BCAR3, CNTN1, ABCC1, MUC16, ADAM23, AIMP2, CDK14, GSTO2, RGS7, GNB1, KIAA1217, LRRC4C, CCDC137, KCNU1, DENND5A, GGACT, CA3, THSD7B, C1QTNF7, NOTCH3, ARMH3, RPRD1A, CREBBP, PGM5, ABCB1, LMCD1, AMPD3, PTGFR, LILRA2, SIK3, CRBN, FAM184A, WDR41, TLCD4-RWDD3, DIAPH2, GIGYF2, MTUS2, DDX17, RABGAP1L, TNNI3K, PCDH9, CDH4, GALNT18, MOB1B, ERC2, DAB1, TEK, CSMD1, LMO7, CPNE4, PLEKHA7, CLVS1, PDE4D, CCDC148, RPS6KA6, CBLB, SNRNP25, RBFOX1, FNDC1, SIDT1, KLC1, TMTC2, KCNJ13, CSDE1, TPTE, KIT, TIAM2, MCC, ATP2B2, FASTKD4, POC1A, TENM4, FPGT-TNNI3K, PNPLA7, SVEP1, NSG2, ATP13A4, VAPB, PLA2G4A, FBXW7, DAXX, MMP25, SLC12A8, RBM17, MYH15, ENTPD1, PTPRN2, TRMU, PTPRM, FLT3, PDXDC1, PLEKHA8, OSBPL10, NDE1, HBG2, PAQR3, FAM168A, NPAS3, CCNG2, ACE, SLC7A14, GNE, IGSF5, SATB1, ACYP2, ERG, MAP2K4, PHIP, KMT5B, ZBTB7C, KIRREL3, NOTCH2, SLC25A26, KANSL1, ATP8B4, SMAD1, CCDC13, TBXAS1, MTG2, FHIT, FHIP1A, KMT2E, NAA20, AHCY, APIP, EPOR, WNK1, GRIK1, JAK2, PLAAT2, GABBR2, DCLK1, TCF20, SUZ12, RBMS3, AKAP13, IL1RAP, ZNF343, CSF3R, NCKAP5L, RUNX2, LDLRAD3, U2AF2, LIN52, NIPAL3, SEZ6L, THRB, DNASE1L3, STAT5B, CASD1, HS6ST3, MAP2, PHC2, NOTCH1, SYT13, ZNF207, MYC, THSD4, KALRN, SLC25A46, SF1, CHURC1, IFTAP, RUNX1, KCNQ1, UPP1, LAMA3, CNTN4, CELF5, FRK, BET1L, TPRG1, ST6GAL1, CEP104, IGF2BP2, MACROD2, PACSIN2, SYT9, MYOM1, CADM1, IRF1, ASXL3, CPB2, VWF, MTMR2, KCNMB2, PRKAG2, ABL1, CLDN14, LUC7L2, CCDC82, CHL1, SAMD12, THOC5, EYS, XPC, SPATA9, CDH22, KCNIP4, RIT1, S100B, CCDC86, TSC22D1, COBL, PHLDB2, TSHZ2, CCRL2, GSTP1, KIZ, PIAS1, OR9Q1, ADGRL2, RFESD, ADA2, EFCAB6, INKA2, NRG3, RALGAPA2, APBA2, TESK2, KIF6, PARVB

Column: 41467_2022_32103_MOESM5_ESM.csv--Unnamed_4
Caption: Study participants included **2**  Supplementary Data 2
Genes (829): VCAN, TMED3, NEBL, FOLR1, SSBP3, GPC5, SOS1, IDH2, NCKAP5L, ATM, SLC44A5, TMEM214, SNRNP25, UCK2, CASD1, NAALADL2, NEDD4, RAD18, SIAH3, TP53, ACSL6, PHIP, IL17RB, PTGFR, ZNF343, ANTXR1, TAFA2, CSMD1, PRPF40B, YEATS2, CDA, CSF3R, S100B, SPATA6, TRIM22, FRK, MOB1B, SMAD1, FNDC7, GULP1, ADAMTS9, BDH2, GIGYF2, MYO18B, CD86, KIZ, PCBP3, PLEKHA7, RARB, FBXW7, TRMU, WASF2, ZBTB7C, ARHGAP31, GAS2, ERG, DIAPH2, LAMA3, SYNJ2, NALF1, MRLN, MICU2, HTR3E, COL6A5, PTPRG, PRSS23, SF3B1, LUZP2, TENM4, FBXO24, OR4X1, FADS2, FXR1, ATP8B4, COL4A1, IRAK2, POU6F2, CACNG2, SPP1, L3MBTL4, ADAM23, TMTC2, DENND5A, CCSER1, PPFIA2, RBMS3, SYNPR, ABCC1, COLGALT2, NQO1, EFCAB5, CEBPA, KMT2E, ITSN1, CREBBP, GABBR2, SELL, APBA2, CCDC178, OGN, GPX1, FLT3, KIAA1217, VWF, ASIC2, ATP13A4, TENM2, ELFN2, TBXAS1, INKA2, SIRPG, DSCAM, PIGZ, PLCB4, LMO7, GFRA2, LSAMP, SRRM4, CUL1, CNTN2, SPON1, CCRL2, DNAJC11, PPP2R5B, RIGI, JARID2, GATA2, SLC12A8, DLC1, SIRT3, LAMP3, CCDC82, ZDHHC5, CFAP20DC, RBM17, MAP3K4, PLEKHA8, CDH22, FIRRM, TET2, GRM7, TMPRSS4, LDLRAD3, XPC, GSTO2, TTC17, BRAF, KCTD18, CRBN, SNX29, EED, GPC6, GRIK4, EXOC4, SMG1, LGR4, LRRC4C, NFE2, CACNA1E, RAD51, CLDN16, PTPRJ, MX1, PFKP, TRAK1, RPRD1A, BET1L, XRCC3, ZNF195, MTRF1, CA3, CREBZF, RFESD, TMEM63A, DCDC2, NOTCH3, ADAM12, IQSEC1, EMC8, NF1, PTS, TSNARE1, CSMD3, IL1RAPL1, PCSK5, MTMR2, PRPF8, DYNC2H1, ITPR1, MYH11, TSHZ2, CMSS1, MTUS2, ENTPD1, SLC10A2, CUL3, FREM2, FRMD3, TRPM3, ATR, RB1, UGT1A9, SGCD, ARHGEF3, ALG6, PCNT, PIK3C3, APPBP2, GNB1, SMC3, FRMD4B, ST3GAL4, ZNF136, ASTN2, TNNI3K, CBFB, KCNJ13, NRG3, BCAR3, EIF4E3, SEZ6L, DTX2, SYN2, HTR3B, MGAT5, PCDH9, DNMT3A, RPS6KA6, MYH15, GNA14, PRKCB, TMEM108, KRAS, NAV2, SCEL, SLC27A6, CLDN11, COBL, ANO3, ACSL1, PIK3CA, SATB1, TBC1D5, ISLR2, EIF2B5, IGF2BP2, MAPKAP1, FERMT2, PPM1L, ITGBL1, MEX3C, ARMH3, CPB2, MFSD1, SLC7A14, OR9Q1, JAK2, TMEM131, HSPA13, NFATC2, AVP, TACR1, PIEZO1, ACVR2B, MYOM1, PTEN, COL4A2, CDH23, SLCO3A1, WSCD1, TLCD4, TRIM5, LRRC53, FHIP1A, TYMS, LRIG1, CLYBL, SPATA9, KCNIP4, SLCO1B3, CDX1, CD5, EPOR, POC1A, RDH10, RPRD1B, FOXN3, CDH8, SIDT1, ALCAM, NAAA, DYRK1A, ATP2B2, TIAM2, DNTTIP1, VEPH1, SYT13, PDXDC1, VAPB, ARRB1, BID, RNF217, SBF2, CPNE4, GLB1L2, NRAS, DEFB127, PRCC, P2RY14, PEX5L, KMT2C, CDH9, LSM3, TAFA1, MUC16, MYO16, FNTB, HOMER2, AIG1, ABCB1, PHLDB2, SLC6A1, KDM6A, PHF6, ERCC1, NHSL2, CEP104, TUSC3, OSBPL10, LRIG3, CNTN4, PSMD14, MED29, CSDE1, DAB1, ARHGAP15, GPC4, CCDC13, GLI3, MALL, GRM5, BCOR, SRPK2, ANO10, UGT1A10, CMTM8, JAKMIP1, CACNA2D3, LPP, BAZ1A, NTN1, LYSMD2, DAPL1, PLCXD2, YPEL1, CRTAP, DHTKD1, PTPN11, DCAF7, FERMT1, ABL1, RARA, UBE3B, SNX2, FBLN1, PDGFD, PTPRN2, UGT1A6, SLC9A9, OR4N2, TMPRSS15, SUZ12, SYNDIG1, KIRREL3, PTPRK, MACROD1, RASAL1, NPAS3, MANBAL, RAB33A, FASTKD4, CATSPER3, SKAP1, CBX7, EPSTI1, KCNH1, TERT, PEDS1-UBE2V1, CLTA, PACS1, TSPAN9, SHPK, XPO4, PRKAG2, SUCLG2, PTPRM, PARVB, NCOA2, MACROD2, TBX1, TMPRSS7, MAGI1, RIT1, OTOR, FLT1, NBEA, WDFY2, GPM6A, DLG2, CERKL, KIT, CCDC141, HS6ST3, FAM9A, SH3BP5, NOD2, FPGT-TNNI3K, KCNS3, COPG1, MED12, SPATA1, PACSIN2, CHURC1, ENOSF1, ADGRD1, ABCG2, CDC25A, TLR10, ADNP, NPM1, UGT1A7, MLLT1, DCLK1, ERCC2, DNASE1L3, AIMP2, MAP3K7CL, RCBTB2, HBG2, ZC3H12C, COL4A5, IFT80, BCR, RGS3, ARHGEF26, PLCG1, DCK, HPF1, GNE, PIK3CD, F13A1, NRIP1, EYS, WNK1, TBC1D22A, NIPAL3, THOC5, DDX17, CNTN1, IFTAP, TMEM91, CDK14, EEFSEC, FMC1-LUC7L2, C11orf16, TESK2, SHOC2, PIBF1, CDKN2A, STAG1, THRB, KMT5B, UTS2B, MFSD2B, CHODL, DISC1, OSBP2, WDR41, SLC30A10, ZRSR2, BRD8, ENOX1, RPP38, ETV7, MGAT4C, KLF12, TBC1D4, INSC, RAD21, NDE1, CLDN14, IFT81, MTG2, TAFA5, ROCK1, MBD2, PTPRT, PEAK1, VPS13C, SEMA5A, KCNJ6, MRPS22, P2RY12, NOTCH2, PTPN5, BCL2L14, MYO15A, MICAL2, PLEKHB2, FMN2, GRAMD1B, SPINK4, DNMT1, SHTN1, EPHA6, SYT9, EP300, ADA2, ITGA9, CHURC1-FNTB, UTP23, ARFGEF1, ACADL, BANF2, FNDC3B, RGS7, NAA20, MEIKIN, RAPH1, CHL1, RELN, KIF16B, HSPBAP1, FRMD5, GRIK1, KCNJ5, CBL, PDE1A, SND1, PHC2, IGSF5, DEFB116, PIGU, PAQR3, NUBPL, RANBP17, MAP2, TSPAN18, CSF1R, KCNQ1, DHRS12, PKDCC, FGF9, MYO10, KANSL1, SLCO1B3-SLCO1B7, P3H2, TTC21A, GALNTL6, PKNOX2, NTM, TRERF1, TNIK, SH2B3, PLCB1, NEK10, CHST9, DMD, FBLN2, MYC, ZFP36, STARD13, C2CD2, SETBP1, MSI2, MTNR1B, UPP1, PCNX1, DCUN1D4, ATXN10, CELF5, PNPLA7, TRPV1, ASXL1, NSG2, SYN3, KLC1, MYB, PML, U2AF1, IL1RAP, PLD1, CTCF, ADGRG4, TNFRSF11A, UBOX5, NPAS2, FGF14, SMARCC1, KCNAB1, NCAM2, ASXL3, SYNE1, MAP2K4, IL6, AHCY, TRPC5, OPCML, LARGE1, CADPS, MBOAT2, EZH2, KDELR3, MGMT, TCAIM, ZNF423, SAMD12, FGF12, CUL2, PSD3, KCNMB2, ROBO2, TGFBR2, EPHB1, ADAMTS6, OR51B5, GSTO1, MED13L, RABGAP1L, IRF1, ATP8A2, PET117, NLGN1, HNF4A, ESRRG, HPSE2, UBXN7, EFCAB6, SLC29A1, IDH1, TNFRSF10A, SUMF1, CDH13, FOXP1, ITGB1, CPD, FMNL3, TRIM29, CDH4, FAM168A, TEK, IRAK1BP1, ZNF536, WT1, CYP2C8, CBLC, UCK1, ERC2, PAK5, ST6GAL1, STAT5B, KAT14, CBLB, UGT1A1, SMIM11, B3GLCT, SIK3, KMT2D, AMPD3, ASAP1, CNTN6, PDE4D, ACYP2, BRWD1, RBSN, ELMOD1, MTR, MACF1, GUCY1A2, DNM3, ETS1, HRAS, KALRN, CCAR1, ZNF595, RALGAPA2, CHRD, C1QTNF7, GSTA1, VSX1, CNTN5, TMEM63C, LRP1B, SLC24A3, TPRG1, FAAH2, ROBO1, C12orf42, LIN52, CCNG2, AUTS2, ERBB4, NMT2, LUC7L2, MARCHF1, SRGAP3, THSD7B, TLCD4-RWDD3, MORC1, KIAA1614, EPS15, UBXN8, TBCK, GGACT, OR51E1, AACS, CCDC137, STAG2, THSD4, SGSM1, CYRIB, UPK2, ZNF385D, SULT2B1, RNF24, ERICH6B, KCNJ11, SMPD3, MYO3B, FGD6, FRYL, AKAP13, CLVS1, ASXL2, BRINP3, STK40, B9D2, NELL1, NEUROD1, SRY, ORC6, PEDS1, ADGRV1, SLC1A2, IGFBP1, RCN1, U2AF2, APPL1, MFSD11, SLC19A3, SLC25A46, KIF2A, PCBD2, SLC26A7, VAC14, OXR1, EYA2, MCC, VSIR, RBFOX1, GALNT18, TEAD1, CCDC86, TTC6, RECQL5, APIP, CLSTN2, CRTAM, FILIP1L, MMP25, FAM110B, PHACTR1, SLC6A20, SF1, KLHL1, MECOM, KIF6, ZBTB38, JAK3, TRANK1, MPZL2, ABI3BP, KCNU1, TDRD3, SVEP1, CCDC148, ZNF621, GZF1, AMOTL1, MPL, PLA2G4A, CTNNB1, PGR, FAM184A, GNAS, SRSF2, ASCC3, TSC22D1, XRCC1, RUNX2, HBE1, FSHR, COL25A1, ETV6, ZNF714, SGO1, CADM1, LMCD1, GSTP1, CENPP, ABCC4, MED12L, HNRNPK, CSF2RB, PLAAT2, PDS5B, RUNX1, RANBP10, FNDC1, LHFPL6, ZIK1, PIAS1, ADGRL2, ZNF207, ARPP21, DISP1, TP53I11, NOTCH1, PKHD1L1

Column: 41467_2022_32103_MOESM6_ESM.csv--Unnamed_7
Caption: gene mutations characterized 8,460 driver events in 98% of the UK-NCRI cohort (Supplementary Data **3**)  Supplementary Data 3
Genes (77): PTPRF, NPM1, SETBP1, BCOR, NF1, SPP1, LUC7L2, CREBBP, CUL2, CTCF, NOTCH1, CDKN2A, JAK2, SRSF2, S100B, KMT2E, BAGE3, KMT2D, KDM6A, CSF3R, RUNX1, MPL, STAG2, PHF6, KIT, ATRX, KMT2C, TP53, MED12, NRAS, GATA1, SF1, WT1, CEBPA, PTPN11, KANSL1, CBFB, FLT3, ASXL2, ETV6, GNB1, ZRSR2, KMT2A, STAT5B, PRPF8, SMC3, GNAS, CBL, PDS5B, RIT1, MYC, SMG1, SUZ12, NFE2, GATA2, IDH1, CSF1R, ASXL3, U2AF1, FBXW7, SMC1A, DNMT3A, RAD21, TET2, PTEN, KRAS, BRAF, CNTN5, EZH2, IDH2, CUX1, EED, PPFIA2, ASXL1, PTPRT, SF3B1, JAK3
